Paper: PMC10278427
Source: Rummagene, which extracts columns of genes from supplementary tables. Genes are given as human symbols even where the study used another organism, and not in the table's order.

Column: 10.1177_20417314231175364.pdf-12-Unnamed_0
Genes (13): BMP1, BMP2, BMP7, DKK1, EPHA5, FOXO1, GDF5, IL6, PTEN, RICTOR, SORBS1, TAF1, TLR4
